Gene lists read by software from the paper's tables and supplementary files (Rummagene). Names were converted to human gene symbols, whatever the organism studied; row order is not kept.

Genes (810): AAAS ABCD3 ABCF1 ACAA1 ACACA ACACB ACAT1 ACSL3 ACTA1 ACTA2 ACTB ACTBL2 ACTC1 ACTG1 ACTG2 ACTL6A ACTR3C ADAR AFF1 AFG2A AGK AIFM1 AIMP1 AKAP8 AKAP8L ALYREF ANK2 ARAF ARF1 ARF3 ARF4 ARF5 ARID1A ARID2 ARID3A ARID3B ASPH ATAD3A ATAD3B ATP12A ATP1A1 ATP1A2 ATP1A3 ATP1A4 ATP2A1 ATP2A2 ATP2A3 ATP4A ATP5F1A ATP5F1B ATP5F1C ATP5PB ATP6V1A ATXN2L AURKB AZGP1 BAG2 BAG5 BAG6 BANP BLMH BSG BYSL C1QBP C1S CAD CALHM4 CALU CAND1 CANX CAPRIN1 CBX3 CCAR2 CCDC146 CCT2 CCT3 CCT4 CCT5 CCT6A CCT6B CCT7 CCT8 CDC5L CDK1 CDKN2A CENPV CFL1 CHAF1B CHAMP1 CHCHD4 CHD1 CHD1L CHD4 CHTOP CIZ1 CKAP2 CKAP4 CKAP5 CLTC CMSS1 CNP COL1A2 COPB1 COPG2 COX6A1 CPSF1 CPSF2 CPT1A CPVL CSE1L CSTA CSTF3 CTBP1 CTPS1 CUL1 CUL4B DARS1 DBN1 DBT DCD DDB1 DDX1 DDX17 DDX18 DDX21 DDX24 DDX39A DDX3X DDX41 DDX47 DDX5 DDX50 DDX6 DEK DHCR7 DHX15 DHX9 DLD DNAJA1 DNAJA2 DNAJA3 DNAJA4 DNAJB11 DNAJB2 DNAJB6 DNAJB8 DNAJC7 DNMT3A DSG1 DSG2 DSN1 DSP DYNC1I2 EED EEF1A1 EEF1A2 EEF1D EEF1E1 EEF1G EEF2 EFTUD2 EIF3I EIF4A1 EIF4A3 ELAVL1 ELOC EMD EMG1 EPB41L2 EPRS1 ERH ERLIN1 ERLIN2 ESYT2 ETFA FABP5 FAF2 FANCD2 FANCI FAR1 FASN FAU FBL FBLL1 FBXO31 FDPS FIP1L1 FLG2 FMR1 FOXC1 FUBP3 FUS FXR1 G3BP2 GALK1 GAPDH GATAD2A GATAD2B GEMIN2 GFAP GFPT1 GGT7 GLE1 GNAI3 GNAS GOLGA6L7 GPRASP2 GPX4 GRM5 GTF2I GTF3C2 H1-1 H1-2 H1-3 H1-4 H1-6 H2AC14 H2AZ2 H2BC13 H2BC21 H2BC26 H3C15 H4C1 HADHA HAT1 HBA1 HBA2 HBB HBD HBE1 HBG1 HBG2 HCFC1 HDAC1 HDAC2 HEATR1 HK1 HKDC1 HLA-C HLTF HNRNPA0 HNRNPA1 HNRNPA2B1 HNRNPA3 HNRNPAB HNRNPC HNRNPD HNRNPDL HNRNPF HNRNPH1 HNRNPH2 HNRNPH3 HNRNPK HNRNPL HNRNPM HNRNPR HNRNPU HNRNPUL2 HOXA13 HOXB9 HOXC11 HOXD13 HP1BP3 HRNR HSP90AA1 HSP90AB1 HSPA1A HSPA1B HSPA1L HSPA2 HSPA5 HSPA6 HSPA8 HSPA9 HSPD1 IARS1 ICE1 IDH2 IGF2BP1 IGF2BP2 IGF2BP3 IK ILF2 ILF3 IMMT INTS3 INTS5 IPO4 IPO7 IRS4 ISX JUP KARS1 KDM1A KHDRBS1 KPNA2 KPNB1 KRR1 KRT1 KRT10 KRT12 KRT13 KRT14 KRT15 KRT16 KRT17 KRT18 KRT19 KRT2 KRT20 KRT222 KRT24 KRT25 KRT26 KRT27 KRT28 KRT3 KRT31 KRT32 KRT33B KRT35 KRT36 KRT37 KRT38 KRT4 KRT5 KRT6A KRT6B KRT6C KRT7 KRT73 KRT74 KRT75 KRT76 KRT77 KRT79 KRT8 KRT80 KRT9 LAMTOR1 LARS1 LAS1L LBR LCN1 LDHA LDHAL6A LDHB LDHC LEMD3 LGALS3BP LIG3 LIMA1 LMNA LMNB1 LMNB2 LONP1 LRPPRC LSM12 LTF LYZ MADD MAGED1 MAGED2 MARS1 MASP1 MATR3 MBD3 MCCC1 MCCC2 MCM2 MCM3 MCM4 MCM6 MCM7 MDC1 MEN1 METTL26 MIB1 MKI67 MLF2 MOV10 MRE11 MRPL47 MSH2 MTA1 MTA2 MTHFD1 MTREX MUC5AC MYBBP1A MYEF2 MYH10 MYH9 MYL12A MYL12B MYL6 MYL6B MYL7 NBN NCAPH2 NCBP1 NDUFA9 NDUFAF7 NDUFS2 NEFH NKRF NKX2-4 NLRC5 NMD3 NME1 NME2 NME3 NOC2L NOL11 NOL6 NONO NOP2 NOP56 NOP58 NOVA2 NPEPPS NPM1 NSF NSMCE4A NSUN4 NSUN5 NTPCR NUMA1 NUP107 NUP133 NUP153 NUP160 NUP205 NUP62 NUP88 NUP93 NUP98 NXF1 OXA1L P3H1 PA2G4 PARP1 PBX2 PC PCBP1 PCBP2 PCBP3 PCCA PCCB PCMT1 PCNA PDCD11 PDHA1 PDHB PDS5A PDS5B PELP1 PES1 PFAS PFDN1 PFDN2 PFDN4 PFKL PFKM PFKP PGAM5 PGM3 PGRMC1 PHB2 PHF6 PHGDH PKLR PKM PKP1 PML PNKP PNO1 POLR1A POLR1B POLR1C POLR1E POLR2B POLR2E POLR2H POTEE POTEF POTEI POTEJ PPIA PPM1A PPM1F PPP1CA PPP1CB PPP1CC PPP2R1A PPP6R3 PRDX1 PRDX4 PRH1 PRKDC PRPF19 PRPF31 PRPF8 PRR4 PRSS3 PSMC1 PSMC2 PSMC3 PSMC4 PSMC5 PSMC6 PSMD10 PSMD11 PSMD12 PSMD13 PSMD2 PSMD3 PSMD8 PSMG1 PTPN1 PWP2 RAB6A RACK1 RAD21 RAD50 RADIL RAE1 RALY RAN RANBP17 RANBP2 RARS1 RB1 RB1CC1 RBBP4 RBBP7 RBFOX1 RBM14 RBM15 RBM39 RBM4 RBMX RCC1 RCL1 RCN2 RCOR1 RFC2 RFC3 RFC4 RFC5 RHOT2 RIF1 RING1 RMI1 RMI2 RNF2 RNH1 RPA1 RPL10A RPL11 RPL13 RPL13A RPL14 RPL17 RPL18 RPL21 RPL22 RPL23 RPL23A RPL24 RPL26 RPL27A RPL28 RPL29 RPL3 RPL31 RPL35 RPL35A RPL37A RPL38 RPL39 RPL4 RPL6 RPL7 RPL7A RPL9 RPLP0 RPLP2 RPN1 RPN2 RPS10 RPS10-NUDT3 RPS11 RPS12 RPS13 RPS14 RPS15A RPS16 RPS17 RPS18 RPS19 RPS2 RPS20 RPS23 RPS24 RPS25 RPS26 RPS27 RPS27A RPS27L RPS29 RPS3 RPS3A RPS4X RPS4Y1 RPS4Y2 RPS5 RPS6 RPS6KA4 RPS7 RPS9 RPSA RRAGA RRAS2 RRP12 RRP1B RSL1D1 RTCB RTRAF RUVBL1 RUVBL2 S100A8 S100A9 SAAL1 SAMD1 SAP18 SATB1 SATB2 SCML2 SCN2A SCO2 SEC61A1 SEMG1 SERBP1 SF1 SF3A2 SF3A3 SF3B1 SF3B2 SF3B3 SF3B4 SF3B6 SFN SFPQ SFXN1 SHROOM3 SIN3A SKP1 SLC16A1 SLC1A5 SLC25A1 SLC25A10 SLC25A11 SLC25A13 SLC25A3 SLC25A31 SLC25A4 SLC25A5 SLC25A6 SLC3A2 SLC7A5 SLIRP SMARCA1 SMARCA4 SMARCA5 SMARCC1 SMARCD2 SMARCE1 SMC1A SMC2 SMC3 SMC4 SNRNP200 SNRPA1 SNRPB2 SNRPD1 SNRPD2 SNRPD3 SNRPE SNRPN SNU13 SNW1 SP3 SPTLC1 SRM SRPRB SRSF3 SSR1 SSR4 STAG2 STAU1 STOML2 STRBP STUB1 SUPT16H SUZ12 SYNCRIP TAF15 TAF5 TAF6 TARDBP TASOR TBC1D4 TBL3 TCP1 TECR TFAM THOC1 THOC2 THOC3 THOC5 TIMM50 TMEM201 TMEM70 TMPO TNFRSF10B TNPO1 TOMM22 TOP1 TOP2A TP53 TP53BP1 TP73 TPP1 TRIM28 TRIM4 TSLIG3A TTC6 TTLL4 TTN TUBA1A TUBA1B TUBA1C TUBA3C TUBA3D TUBA3E TUBA4A TUBA4B TUBA8 TUBAL3 TUBB TUBB1 TUBB2A TUBB2B TUBB3 TUBB4A TUBB4B TUBB6 TUBB8 TUFM TXN U2SURP UBA52 UBB UBC UBL4A USP11 USP9X UTP14A UTP6 VARS1 VAT1 VDAC2 VIM VSIG8 WAPL WDR3 WDR36 WDR43 WDR48 WIZ WTAP XPO1 XPOT XRCC1 XRCC5 XRCC6 XRN2 YARS1 YBX1 YBX3 YLPM1 YTHDC2 YTHDF2 YWHAE YWHAQ YWHAZ YY1 YY2 ZC3H11A ZC3H18 ZFR ZMYND8 ZNF281 ZNF326 ZNF346 ZNF362 ZNF384 ZNF687 ZNF90
Column: mmc6.xlsx-Input_for_TOP3A_Chromatin-KRT1

Genes (1785): A2ML1 AAAS AAMP AAR2 AASDHPPT AASS ABCB10 ABCD3 ABCE1 ABCF1 ABCF2 ABHD12 ABHD16A ABI1 ACAA1 ACACA ACACB ACADM ACADSB ACAT1 ACOT8 ACOT9 ACP1 ACSL1 ACSL3 ACTA1 ACTA2 ACTB ACTBL2 ACTC1 ACTG1 ACTG2 ACTL6A ACTR1A ACTR2 ACTR3C ADAMTS1 ADAR ADSL AFF1 AFG2A AFG2B AFG3L2 AGK AHCYL1 AHSA1 AIFM1 AIMP1 AIP AK6 AKAP10 AKAP8 AKAP8L ALDH18A1 ALDH1B1 ALDH1L1 ALDH3A2 ALG1 ALG13 ALYREF AMBRA1 ANAPC10 ANAPC7 ANGEL1 ANK2 ANKRD28 ANKRD52 ANKRD54 ANXA2 AP1M1 AP3S1 APBB1 APOBEC3C APRT ARAF ARCN1 ARF1 ARF3 ARF4 ARF5 ARFGEF2 ARHGEF2 ARIH1 ARL1 ARL10 ARL8A ARL8B ARMCX3 ARMCX5 ASCC2 ASF1A ASNS ASPH ASS1 ATAD1 ATAD2B ATAD3A ATAD3B ATG9A ATL2 ATL3 ATP12A ATP1A1 ATP1A2 ATP1A3 ATP1A4 ATP2A1 ATP2A2 ATP2A3 ATP2B1 ATP2C1 ATP4A ATP5F1A ATP5F1B ATP5F1C ATP5F1D ATP5MF ATP5MK ATP5PB ATP5PO ATP6V1A ATXN10 ATXN2 ATXN2L AUP1 AURKB AZGP1 BABAM1 BAG1 BAG2 BAG3 BAG4 BAG5 BAG6 BBS7 BBX BCAS2 BCKDHA BLM BLMH BMS1 BOLA2 BRIX1 BSG BUB3 BYSL C1QBP C1S C1orf35 C2CD2L C4orf54 C5orf15 C6orf120 C8orf33 CAD CALM3 CALU CAND1 CAND2 CANX CAPN1 CAPN2 CAPZA1 CAPZB CARM1 CASP14 CASZ1 CBS CBX3 CCAR2 CCDC137 CCDC47 CCDC59 CCDC8 CCDC85C CCNT1 CCT2 CCT3 CCT4 CCT5 CCT6A CCT6B CCT7 CCT8 CCZ1 CDC23 CDC42EP1 CDC45 CDC5L CDC7 CDC73 CDIPT CDK1 CDK12 CDK4 CDK5 CDK5RAP1 CDK9 CDKN2A CEBPZ CENPA CEP170 CEP55 CEP78 CEPT1 CFL1 CHAF1B CHCHD3 CHCHD4 CHD1 CHD1L CHFR CHLSN CHTF18 CHTOP CIAO1 CIAO2B CISD1 CIZ1 CKAP2 CKAP4 CLN6 CLNS1A CLP1 CLPX CLTC CMAS CMSS1 CNIH4 CNNM3 CNNM4 CNOT8 CNP COG4 COPA COPB1 COPB2 COPE COPG1 COPG2 COPS4 COQ5 COQ8A COX15 COXFA4 CPSF1 CPSF2 CPSF3 CPSF4 CPT1A CPVL CSDE1 CSE1L CSNK1E CSNK2A3 CSNK2B CSTA CSTF1 CTBP1 CTBP2 CTC1 CTCF CTPS1 CTPS2 CTSB CTSC CTSD CTU1 CUL1 CUL7 CYBC1 CYC1 CYFIP1 DAGLB DAP3 DARS1 DARS2 DBN1 DBT DCAF10 DCAF11 DCAF16 DCAF7 DCAF8 DCD DCTN1 DCTPP1 DDB1 DDX1 DDX17 DDX18 DDX19A DDX20 DDX21 DDX24 DDX31 DDX39A DDX3X DDX41 DDX47 DDX5 DDX50 DDX51 DDX52 DDX54 DDX55 DDX56 DDX6 DECR1 DECR2 DENND11 DFFA DGKE DHCR24 DHCR7 DHPS DHRS7B DHX15 DHX30 DHX32 DHX36 DHX37 DHX40 DHX57 DHX9 DIAPH1 DICER1 DIMT1 DIS3 DKC1 DLD DLST DMAC2 DNAAF5 DNAH5 DNAJA1 DNAJA2 DNAJA3 DNAJA4 DNAJB11 DNAJB12 DNAJB2 DNAJB4 DNAJB5 DNAJB6 DNAJB8 DNAJC10 DNAJC11 DNAJC16 DNAJC7 DNAJC9 DOCK7 DPM1 DPYSL2 DPYSL4 DPYSL5 DROSHA DSC1 DSG1 DSN1 DSP DSTN DTWD2 DVL2 DYNC1I2 DYNC1LI1 DYNLT1 DYNLT2B EBNA1BP2 EBP ECD ECHDC1 ECT2 EDC4 EEF1A1 EEF1A2 EEF1B2 EEF1D EEF1E1 EEF1G EEF2 EFTUD2 EGLN1 EGLN3 EHD4 EIF2B4 EIF2S2 EIF2S3 EIF3D EIF3E EIF3I EIF4A1 EIF4A3 EIF4E EIF5A2 EIF6 ELAC2 ELAVL1 ELOB ELOC ELP1 ELP3 EMD ENO1 ENTR1 EPRS1 ERH ERI1 ERLIN1 ERLIN2 ESCO2 ESYT2 ETFA EVI5L EWSR1 EXD2 EXOC4 EXOSC1 EXOSC10 EXOSC2 EXOSC3 EXOSC4 EXOSC6 EXOSC7 EXOSC8 FAF2 FAHD1 FAHD2A FAM120A FANCD2 FANCI FAR1 FARS2 FARSA FARSB FASN FAU FBL FBLL1 FBXL12 FBXL3 FBXO31 FBXO44 FBXW8 FCSK FDPS FECH FEN1 FHL3 FIP1L1 FKBP4 FKBP5 FKBP8 FLAD1 FLG2 FLT4 FMR1 FOXJ3 FTH1 FTSJ3 FUBP3 FUS FXR1 FXR2 G3BP2 GADD45GIP1 GAK GALK1 GANAB GAPDH GAPVD1 GAR1 GARS1 GART GBF1 GCAT GCDH GCN1 GEMIN2 GEMIN4 GET1 GFAP GFPT1 GFPT2 GGCT GGT7 GHITM GIGYF2 GINS1 GINS3 GINS4 GLDC GLO1 GLUD1 GMDS GMPPA GMPPB GMPS GNAI3 GNAS GNB1L GNB2 GNE GNL2 GNL3 GNL3L GNPAT GOLGA6L7 GPATCH11 GPATCH4 GPN1 GPN3 GPRASP2 GPX1 GPX4 GPX8 GRM5 GRWD1 GSDMA GSPT1 GTF2I GTF3C1 GTF3C2 GTF3C3 GTF3C4 GTF3C5 GTPBP1 GTPBP2 GTPBP4 GTSE1 GYS1 H1-0 H1-1 H1-10 H1-2 H1-3 H1-4 H1-6 H2AC14 H2BC13 H2BC21 H3C15 H4C1 HACD3 HACL2 HADHA HADHB HAT1 HAUS5 HAUS6 HAUS8 HAX1 HBA1 HBA2 HBB HBD HBE1 HBG1 HBG2 HCFC1 HDAC1 HDAC2 HDAC6 HDDC2 HDHD5 HEATR1 HERC3 HERC4 HERC5 HIGD1A HJURP HK1 HK2 HLA-B HLA-C HLTF HMCES HMGCS1 HNRNPA0 HNRNPA1 HNRNPA2B1 HNRNPA3 HNRNPAB HNRNPC HNRNPD HNRNPDL HNRNPF HNRNPH1 HNRNPH2 HNRNPK HNRNPL HNRNPLL HNRNPM HNRNPR HNRNPU HNRNPUL1 HNRNPUL2 HP1BP3 HPRT1 HRNR HSD17B10 HSD17B11 HSD17B12 HSDL2 HSP90AA1 HSP90AB1 HSPA1A HSPA1B HSPA1L HSPA2 HSPA4 HSPA4L HSPA5 HSPA6 HSPA8 HSPA9 HSPB1 HSPB8 HSPBP1 HSPD1 HSPH1 HUWE1 IARS1 IARS2 ICE1 ICMT IDH2 IDH3A IDH3B IFRD1 IGBP1 IGF2BP1 IGF2BP2 IGF2BP3 IGHMBP2 IK IKBKG ILF2 ILF3 ILK IMMT IMPA1 IMPDH1 IMPDH2 INO80 INPP5K IPO4 IPO7 IPO9 IQGAP3 IQSEC1 IRAK1 IRS4 ISX ISYNA1 ITM2C ITPA ITPK1 ITPRIP JUP KANK2 KARS1 KDELR2 KDM1A KDM5C KHDRBS1 KHSRP KIF11 KIF18A KIF18B KIF1A KIF21A KIF2A KIF2C KIF5B KIFC1 KLHL21 KLHL34 KNOP1 KPNA1 KPNA2 KPNA3 KPNA4 KPNA6 KPNB1 KRI1 KRR1 KRT1 KRT10 KRT12 KRT13 KRT14 KRT15 KRT16 KRT17 KRT18 KRT19 KRT2 KRT20 KRT222 KRT24 KRT25 KRT26 KRT27 KRT28 KRT3 KRT31 KRT32 KRT33B KRT35 KRT36 KRT37 KRT38 KRT4 KRT5 KRT6A KRT6B KRT6C KRT7 KRT73 KRT74 KRT75 KRT76 KRT77 KRT79 KRT8 KRT80 KRT9 L2HGDH LAGE3 LAMTOR1 LANCL2 LARP1 LARP1B LARP4 LARP4B LARP7 LARS1 LAS1L LBR LDHA LDHAL6A LDHB LDHC LEMD3 LENG8 LGALS3BP LGALS7 LIG3 LIMA1 LIN7C LLGL1 LMNA LMNB1 LOC102724594 LPCAT1 LRPPRC LRRC1 LRRC40 LRRC41 LRRC47 LRRC59 LRRC7 LSG1 LSM12 LTV1 LUC7L LUC7L2 LUC7L3 LYAR LYPLA2 LZIC MADD MAGEA9 MAGED1 MAGED2 MAGED4 MAGT1 MAIP1 MAP2K3 MAP7 MAP7D1 MAP7D2 MAP7D3 MAPK1 MAPK14 MAPK3 MAPK6 MAPK9 MARCHF7 MARK2 MARK3 MARS1 MASP1 MASTL MAT2A MATR3 MAVS MAZ MBOAT7 MCCC1 MCCC2 MCM10 MCM2 MCM3 MCM4 MCM5 MCM6 MCM7 MCMBP MCTS1 MCU MED4 MEIOC MELK MEN1 MEPCE METTL13 METTL26 METTL3 MGST3 MIB1 MICU1 MKI67 MLF1 MLF2 MLLT11 MLST8 MMS19 MOGS MOSPD1 MOV10 MRE11 MRI1 MRM3 MRPL11 MRPL12 MRPL13 MRPL15 MRPL16 MRPL19 MRPL20 MRPL22 MRPL23 MRPL24 MRPL27 MRPL28 MRPL37 MRPL38 MRPL39 MRPL4 MRPL43 MRPL47 MRPL49 MRPL53 MRPL58 MRPL9 MRPS10 MRPS11 MRPS12 MRPS14 MRPS15 MRPS16 MRPS17 MRPS18A MRPS18B MRPS18C MRPS2 MRPS21 MRPS22 MRPS23 MRPS24 MRPS25 MRPS26 MRPS27 MRPS28 MRPS31 MRPS34 MRPS35 MRPS5 MRPS6 MRPS7 MRPS9 MSH2 MSH6 MSI1 MSI2 MSTO1 MT-ATP6 MT-CO2 MTA2 MTCH1 MTCH2 MTCL3 MTDH MTHFD1 MTHFD1L MTMR4 MTREX MYBBP1A MYEF2 MYH10 MYH11 MYH9 MYL12A MYL12B MYL6 MYL6B MYL7 MYLK MYO6 N4BP2L2 NAA11 NACA NAMPT NAP1L1 NAP1L4 NARS1 NAT10 NBN NCAPD3 NCAPG NCAPG2 NCAPH2 NCBP1 NCCRP1 NCKAP1 NCLN NDUFA10 NDUFA9 NDUFAF7 NDUFB10 NDUFS1 NDUFS2 NDUFS3 NDUFS7 NDUFS8 NEFH NEFL NEFM NEURL4 NFXL1 NHLRC2 NIFK NIP7 NIPSNAP1 NIPSNAP2 NKIRAS2 NKRF NLRC5 NMD3 NME1 NME2 NME3 NOB1 NOC2L NOC4L NOL6 NOL9 NOM1 NONO NOP14 NOP16 NOP2 NOP56 NOP58 NOTCH2 NPEPPS NPM1 NPM3 NPTN NSF NSMCE3 NSMCE4A NSUN2 NSUN4 NSUN5 NTPCR NUBP2 NUCLEOLIN NUDC NUDT11 NUP107 NUP133 NUP153 NUP155 NUP160 NUP188 NUP205 NUP214 NUP43 NUP50 NUP62 NUP85 NUP88 NUP93 NUP98 NXF1 OAT OBI1 OBSL1 OGDH OLA1 ORC3 ORMDL1 OSGEP OTULIN OXA1L P4HA1 PABPC1 PABPC4 PADI2 PAF1 PANK4 PARN PARP1 PARP2 PARS2 PATL1 PATZ1 PC PCBP1 PCBP2 PCBP3 PCCA PCCB PCK2 PCMT1 PCNA PDCD11 PDCD2L PDCL PDHA1 PDHB PDK3 PDLIM5 PDLIM7 PDP1 PDPR PDXP PDZD7 PELO PES1 PEX1 PEX14 PEX19 PFAS PFDN1 PFDN2 PFDN4 PFKFB3 PFKL PFKM PFKP PGAM5 PGM3 PGRMC1 PHB1 PHB2 PHF6 PHF8 PHGDH PHKA1 PHKA2 PHKB PHKG2 PHLDB3 PIGT PINX1 PIP5K1A PJA1 PJA2 PKLR PKM PKN3 PKP2 PKP4 PLAA PLCB3 PLK1 PLPP6 PLRG1 PLS3 PM20D2 PML PNMA2 PNO1 PNPLA6 POLA2 POLD1 POLD2 POLD3 POLDIP2 POLQ POLR1B POLR1C POLR1E POLR2B POLR2E POLR2H POLR3A POLRMT POM121C PON2 POP1 POTEE POTEF POTEI POTEJ PPA2 PPAN PPAT PPIA PPM1A PPM1F PPM1G PPP1CA PPP1CB PPP1CC PPP1R13L PPP1R15B PPP2CA PPP2CB PPP2R1A PPP2R2A PPP3CA PPP4C PPP5C PPP6C PPP6R1 PPP6R2 PPP6R3 PPT1 PPTC7 PRAME PRC1 PRDX1 PRDX2 PRDX3 PRDX4 PRDX6 PREB PRKAA1 PRKAA2 PRKAB1 PRKAG1 PRKD2 PRKDC PRKRA PRMT1 PRMT5 PRMT6 PRMT9 PRORP PRPF19 PRPF4 PRPF6 PRPF8 PRPS1 PRPS2 PRPSAP1 PRSS3 PSMA1 PSMA3 PSMA5 PSMA6 PSMA7 PSMB2 PSMB4 PSMB5 PSMC1 PSMC2 PSMC3 PSMC4 PSMC5 PSMC6 PSMD10 PSMD11 PSMD13 PSMD2 PSMD3 PSMD4 PSMD8 PSMD9 PSME3 PSMG1 PTBP1 PTCD3 PTDSS1 PTDSS2 PTGES3 PTK7 PTPN1 PTPN18 PTPRK PUM1 PURA PURB PWP1 PWP2 PYCR1 PYCR2 PYCR3 PYGB PYGL QARS1 QNG1 QPCTL RAB13 RAB14 RAB18 RAB1B RAB21 RAB32 RAB34 RAB3B RAB5A RAB5C RAB6A RAC1 RAC3 RACK1 RAD17 RAD50 RAD51 RADIL RADX RAE1 RAF1 RALA RAN RANBP17 RANBP2 RANGAP1 RAP1B RAP2C RARS1 RB1 RB1CC1 RBBP4 RBBP7 RBFOX1 RBM10 RBM14 RBM17 RBM22 RBM25 RBM27 RBM28 RBM34 RBM39 RBM4 RBM7 RBMX RBX1 RCC2 RCCD1 RCL1 RCN1 RCN2 RECQL4 REPIN1 REXO4 RFC1 RFC2 RFC3 RFC4 RFC5 RHBDD2 RHOA RHOT1 RHOT2 RIOK2 RMDN3 RMI1 RMI2 RMND5A RMP64 RNASEL RNF126 RNF138 RNF2 RNH1 RO60 RPA1 RPA2 RPA3 RPAP1 RPL10 RPL10A RPL11 RPL12 RPL13 RPL13A RPL14 RPL15 RPL17 RPL18 RPL18A RPL19 RPL21 RPL22 RPL22L1 RPL23 RPL23A RPL24 RPL26 RPL26L1 RPL27 RPL27A RPL28 RPL29 RPL3 RPL30 RPL31 RPL32 RPL34 RPL35 RPL35A RPL36 RPL36A RPL36AL RPL37A RPL38 RPL39 RPL4 RPL5 RPL6 RPL7 RPL7A RPL8 RPL9 RPLP0 RPLP1 RPLP2 RPN1 RPN2 RPP30 RPP40 RPS10 RPS10-NUDT3 RPS11 RPS12 RPS13 RPS14 RPS15 RPS15A RPS16 RPS17 RPS18 RPS19 RPS2 RPS20 RPS23 RPS24 RPS25 RPS26 RPS27 RPS27A RPS27L RPS29 RPS3 RPS3A RPS4X RPS4Y1 RPS4Y2 RPS5 RPS6 RPS6KA4 RPS6KA6 RPS7 RPS8 RPS9 RPSA RPTOR RRAGA RRAGC RRAS2 RRM2 RRP1 RRP12 RRP15 RRP1B RRP7A RRP8 RSBN1 RSL1D1 RTCB RTKN RTRAF RUVBL1 RUVBL2 S100A7 S100A8 S100A9 SAAL1 SACK1H SAE1 SALL2 SAMHD1 SAR1A SARS1 SARS2 SART1 SART3 SAV1 SBSN SCAMP3 SCD5 SCN2A SCO1 SCO2 SCRIB SDF2L1 SDF4 SDHA SDHB SEC13 SEC16A SEC61A1 SEC61B SECISBP2 SEH1L SENP1 SERBP1 SERPINB12 SERPINB3 SERPINB4 SERPINH1 SF3A3 SF3B1 SF3B2 SF3B3 SF3B4 SF3B6 SFN SFXN1 SFXN2 SFXN4 SGK3 SGPL1 SGSM3 SHCBP1 SHMT2 SHROOM3 SIRT1 SKIC8 SKP1 SLC16A1 SLC1A5 SLC25A1 SLC25A10 SLC25A11 SLC25A12 SLC25A13 SLC25A15 SLC25A21 SLC25A22 SLC25A24 SLC25A3 SLC25A31 SLC25A36 SLC25A4 SLC25A5 SLC25A6 SLC27A4 SLC30A7 SLC33A1 SLC35E1 SLC35F6 SLC39A7 SLC39A9 SLC3A2 SLC52A3 SLC7A5 SLIRP SLITRK6 SLX4 SMARCAL1 SMC1A SMC2 SMC3 SMC4 SMIM8 SMN1 SMPD4 SMTN SNRNP200 SNRNP70 SNRPA1 SNRPB2 SNRPD2 SNRPD3 SNRPE SNRPF SNRPN SNU13 SORT1 SPART SPATS2L SPIDR SPNS1 SPTLC1 SQSTM1 SRBD1 SRM SRP14 SRP68 SRP9 SRPK1 SRPK2 SRPRB SRRM1 SRSF1 SRSF2 SRSF3 SRSF4 SRSF5 SRSF6 SRSF7 SRSF9 SSB SSBP1 SSR1 SSR4 SSRP1 STARD3NL STAU1 STAU2 STEAP3 STIP1 STK11IP STK3 STK39 STOM STOML2 STRAP STRBP STT3A STT3B STUB1 STX17 SUCLA2 SUCLG1 SUFU SUGP2 SUMO1 SURF4 SV2A SWSAP1 SYNCRIP SYNGR3 SYPL1 TAF10 TAF6L TARBP2 TARDBP TARS2 TATDN2 TBC1D15 TBC1D4 TBCB TBL2 TBL3 TCF25 TCP1 TCP11L1 TDRKH TECR TELO2 TERF2 TFAM TFB1M TFIP11 TGM1 THEM6 THNSL1 THOC3 THTPA THUMPD3 TIMM21 TIMM23 TIMM29 TIMM50 TIMMDC1 TIPRL TKT TMCO1 TMED1 TMED10 TMEM11 TMEM165 TMEM209 TMEM33 TMEM70 TMPO TMTC3 TMX3 TNFRSF10B TNPO1 TOE1 TOMM22 TONSL TOP1 TOP2A TOP3B TP53 TP73 TPP1 TRABD TRAFD1 TRAP1 TRIM25 TRIM28 TRIM32 TRIM4 TRIM56 TRIP13 TRIP4 TRIP6 TRMT1L TRMT2A TSC2 TSC22D3 TSEN34 TSLIG3A TSLIG3B TSPYL1 TSR1 TSSC4 TTC27 TTC4 TTC6 TTK TTLL4 TTN TUBA1A TUBA1B TUBA1C TUBA3C TUBA3D TUBA3E TUBA4A TUBA4B TUBA8 TUBAL3 TUBB TUBB1 TUBB2A TUBB2B TUBB3 TUBB4A TUBB4B TUBB6 TUBB8 TUBG1 TUBGCP2 TUBGCP6 TUFM TXN U2AF2 U2SURP UBA52 UBAC2 UBAP2L UBB UBC UBE2Q1 UBE3C UBL4A UBR5 UBXN1 UCK2 UGDH UIMC1 UMPS UPF1 UPF3B UQCRC2 USP11 USP15 USP18 USP7 USP9X UTP14A UTP15 UTP18 UTP4 VAMP7 VAPA VARS1 VAT1 VCP VDAC1 VDAC2 VDAC3 VIM VPS16 VPS18 VPS33A VPS41 VPS4A VSIG8 WAPL WARS1 WDCP WDHD1 WDR1 WDR12 WDR26 WDR3 WDR33 WDR36 WDR45 WDR48 WDR5 WDR59 WDR6 WDR75 WDR76 WDR77 WDTC1 WIZ WT1 XPO1 XPOT XRCC5 XRCC6 XRN1 XRN2 YARS1 YARS2 YBX1 YBX3 YIF1A YIPF5 YME1L1 YTHDC2 YTHDF1 YTHDF2 YWHAB YWHAE YWHAG YWHAH YWHAQ YWHAZ YY1 YY2 ZBTB21 ZC3H18 ZC3H8 ZC3HAV1 ZCCHC8 ZEB1 ZFP91 ZFR ZKSCAN1 ZKSCAN8 ZMYM2 ZMYM3 ZNF146 ZNF184 ZNF212 ZNF24 ZNF281 ZNF316 ZNF320 ZNF326 ZNF346 ZNF384 ZNF446 ZNF512 ZNF574 ZNF598 ZNF629 ZNF703 ZNF746 ZNF768 ZNF804B ZNF805 ZNF90 ZNG1A ZNG1B ZNHIT6 ZSWIM7
Column: mmc6.xlsx-Input_for_TOP3A_Soluble-HSPA8

Genes (566): ACAA1 ACACA ACACB ACAD9 ACAT1 ACOT1 ACTA1 ACTA2 ACTB ACTBL2 ACTC1 ACTG1 ACTG2 ACTL6A ACTR3C ADAR AFF1 AIFM1 ALOX12B ALYREF ANXA2 APRT ARAF ARF1 ARF3 ARF5 ARG1 ARID1A ATAD3A ATAD3B ATP12A ATP1A1 ATP1A2 ATP1A3 ATP1A4 ATP2A1 ATP2A2 ATP2A3 ATP4A ATP5F1A ATP5F1C ATXN2L AURKB AZGP1 BAG2 BAG6 BLMH BSG BSN BYSL C1QBP C1S CAD CALML5 CAPRIN1 CAT CBX3 CCAR2 CCT2 CCT3 CCT4 CCT5 CCT6A CCT6B CCT7 CCT8 CDKN2A CDSN CHAMP1 CHCHD4 CHD1 CHTOP CIZ1 CPVL CSTA CTNNB1 CUL1 DACH1 DCD DDB1 DDX1 DDX17 DDX21 DDX39A DDX3X DDX41 DDX5 DDX6 DHCR7 DHX15 DHX9 DMAP1 DNAJA1 DNAJA2 DNAJA3 DNAJB2 DNAJB6 DNAJB8 DNAJC7 DSC1 DSC3 DSG1 DSG2 DSP ECM1 EEF1A1 EEF1A2 EEF1E1 EEF1G EEF2 EIF3I EIF4A3 ELAVL1 ELOC EMD EMG1 EPRS1 ERH ERLIN2 ESYT2 ETFA FABP5 FANCI FAR1 FARSA FASN FAU FBL FBLL1 FBXO31 FLG2 FMR1 FUBP3 FUS FXR1 FXR2 GALC GALK1 GAPDH GCN1 GFAP GNAS GOLGA6L7 GRM5 GTF2I H1-1 H1-2 H1-3 H1-4 H1-6 H2AC14 H2AZ2 H2BC13 H2BC21 H4C1 HAL HBA1 HBA2 HBB HBD HBE1 HBG1 HBG2 HDAC1 HDAC2 HEATR1 HECTD3 HK1 HK2 HMGN1 HNRNPA0 HNRNPA1 HNRNPA2B1 HNRNPA3 HNRNPAB HNRNPC HNRNPD HNRNPDL HNRNPF HNRNPH1 HNRNPH3 HNRNPK HNRNPL HNRNPM HNRNPR HNRNPU HNRNPUL2 HRNR HSP90AA1 HSP90AB1 HSPA1A HSPA1B HSPA1L HSPA2 HSPA5 HSPA6 HSPA8 HSPA9 HSPD1 IARS1 ICE1 IDH3G IGF2BP1 IGF2BP2 ILF2 ILF3 INTS3 IRS4 JUP KARS1 KDM1A KHDRBS1 KPNA2 KPNB1 KRT1 KRT10 KRT12 KRT13 KRT14 KRT15 KRT16 KRT17 KRT18 KRT19 KRT2 KRT20 KRT222 KRT24 KRT25 KRT26 KRT27 KRT28 KRT3 KRT31 KRT32 KRT33B KRT35 KRT36 KRT37 KRT38 KRT4 KRT5 KRT6A KRT6B KRT6C KRT7 KRT73 KRT74 KRT75 KRT76 KRT77 KRT79 KRT8 KRT80 KRT9 LAMTOR1 LBR LDHA LDHAL6A LDHB LDHC LGALS3BP LGALS7 LMNA LMNB1 LMNB2 LRP1B LRPPRC LSM12 LYAR MADD MAGED2 MASP1 MATR3 MBD3 MCCC1 MCCC2 MCM4 MCM7 MEN1 METTL26 MIB1 MLF2 MOB4 MRE11 MRPL47 MTA2 MYBBP1A MYEF2 MYH9 MYL12A MYL12B MYL6 MYL6B MYL7 NCBP1 NCCRP1 NCOA5 NDUFA9 NEFH NMD3 NME1 NME2 NME3 NONO NOP2 NOP56 NOP58 NPM1 NTPCR NUP153 NUP205 NUP214 NUP62 NUP88 NUP93 NUP98 OAT PARP1 PC PCBP1 PCBP2 PCBP3 PCCA PCCB PCMT1 PDHA1 PDS5B PFDN1 PFDN2 PFDN4 PGAM5 PHGDH PKLR PKM PKP1 PNO1 POLR1A POLR1B POLR1C POLR1E POLR2E POLR2H POLR3A POLR3E POTEE POTEF POTEI POTEJ PPIA PPP1CB PPP1CC PPP6R2 PRDX1 PRDX4 PRH1 PRKDC PRMT5 PRPF19 PRPF6 PRPSAP1 PRRC2A PRRC2B PRRC2C PRSS3 PSMA6 PSMC1 PSMC2 PSMC3 PSMC4 PSMC5 PSMC6 PSMD1 PSMD11 PSMD13 PSMD14 PSMD2 PSMD3 PSMD6 PSMG1 RACK1 RAD21 RAD50 RADIL RAE1 RALY RAN RANBP17 RBBP4 RBBP7 RBM14 RBM39 RBM4 RBMX RCC1 RCN2 RPL11 RPL13 RPL14 RPL22 RPL23 RPL23A RPL27A RPL29 RPL31 RPL35 RPL37A RPL38 RPL39 RPL4 RPL6 RPLP0 RPS10 RPS10-NUDT3 RPS11 RPS12 RPS13 RPS14 RPS15A RPS16 RPS17 RPS18 RPS19 RPS2 RPS20 RPS23 RPS24 RPS25 RPS26 RPS27 RPS27A RPS27L RPS29 RPS3 RPS4X RPS4Y1 RPS4Y2 RPS5 RPS6 RPS6KA4 RPS7 RPSA RRAS2 RSL1D1 RTCB RUVBL1 RUVBL2 S100A8 S100A9 SATB1 SCN2A SCO2 SEC61A1 SEMG1 SERBP1 SERPINB12 SERPINB3 SF3B1 SF3B2 SF3B3 SF3B6 SFPQ SHMT1 SHROOM3 SKP1 SLC16A1 SLC1A5 SLC25A11 SLC25A13 SLC25A3 SLC25A31 SLC25A4 SLC25A5 SLC25A6 SLIRP SMARCA1 SMARCA5 SMARCC1 SMARCE1 SMC1A SMC3 SMC4 SNRNP200 SNRPA1 SNRPB2 SNRPC SNRPD2 SNRPD3 SNRPN SRSF3 SSR4 STAG2 STAT3 STAU1 SUZ12 SYNCRIP TAF15 TARDBP TBC1D4 TBL3 TCP1 TDRD3 TECR TFB1M TGM3 THOC1 TIMM50 TIPRL TMPO TNFRSF10B TOMM22 TOP3A TRIM17 TRIM28 TSLIG3A TTC6 TTLL11 TTLL4 TUBA1A TUBA1B TUBA1C TUBA3C TUBA3D TUBA3E TUBA4A TUBA4B TUBA8 TUBAL3 TUBB TUBB1 TUBB2A TUBB2B TUBB3 TUBB4A TUBB4B TUBB6 TUBB8 TUFM TXN UBA52 UBB UBC UBE2O UBL4A USP11 VIM WDR18 WDR3 WDR48 WDR77 WTAP XPO1 XRCC5 XRN2 YARS1 YBX1 YLPM1 YTHDF2 YWHAE YWHAZ YY1 YY2 ZC3H11A ZMYND8 ZNF90 ZNG1A
Column: mmc6.xlsx-Input_for_TOP3B_Chromatin-TDRD3

Paper: PMC12603752 (part 4 of 8)
